Source: Rummagene, which extracts columns of genes from supplementary tables. Genes are given as human symbols even where the study used another organism, and not in the table's order.

Genes (42): CDH1, CHD7, CHRNG, COL11A1, COL11A2, COL2A1, DHCR24, DHCR7, DHODH, EFNB1, ESCO2, FGFR1, FGFR2, FLNA, FLNB, FOXC2, FOXE1, GLI2, GLI3, HYLS1, IRF6, KCNJ2, NECTIN1, NIPBL, OFD1, PHF8, PQBP1, PTCH1, SATB2, SHH, SIX3, SLC26A2, SOX9, TBX1, TBX22, TCOF1, TFAP2A, TGFBR1, TGFBR2, TP63, TWIST1, WNT3
Column: v1.xml-Table_1-Syndrome

Genes (17): BMP4, CRISPLD2, FGF8, FGFR2, FOXE1, GSTT1, IRF6, MAFB, MSX1, MTHFR, MYH9, NECTIN1, PDGFC, SUMO1, TGFA, TGFB3, VAX1
Column: v1.xml-Table_2-Class_Gene

Paper: PMC3086810
